Paper: PMC6811834
Source: Rummagene, which extracts columns of genes from supplementary tables. Genes are given as human symbols even where the study used another organism, and not in the table's order.

Column: sby183_suppl_supplementary_data_set_1.xls-ZNF804A_DEX_FDR_0_01-Gene_Symbol
Caption: genes (n = 546) and differentially spliced genes (n = 972) in ZNF804A-depleted cells (**extended data set 1**)  Click here for additional data file
Genes (536): ABCB8, ABCD2, ABHD14A, ABHD14B, ACSL4, ACTA2, ADAMTS1, ADAMTS3, ADAT1, ADNP2, ADPRHL1, ADRA2C, AICDA, AIF1L, AKR1E2, ALCAM, ALG1, ALG3, ANKS6, ANO3, ANO5, ANPEP, AP1S3, APPL2, AQP1, AQP3, ARB2A, ARG2, ARHGAP10, ARHGAP35, ARHGAP36, ARHGEF17, ARHGEF26, ARHGEF39, ARHGEF7, ARL4C, ARPC1B, ARSB, ASB1, ASCL1, ASPH, ASRGL1, ATG5, ATP1B2, ATP6V1C1, ATP8B2, ATXN1, B2M, B3GNT9, B4GALNT4, BAG3, BAIAP2L1, BAMBI, BASP1, BAZ1A, BCKDHB, BCKDK, BCL11A, BCL2L11, BEND5, BIRC5, BLOC1S2, BMAL1, BMP1, BMP2, BOD1L1, BRINP2, BRMS1L, BRSK2, BTN2A2, C12orf43, C1QTNF6, C5, CA12, CACHD1, CACNA1G, CAMSAP2, CAPNS1, CAPRIN2, CARHSP1, CASP3, CASP4, CBLN2, CCDC171, CCDC34, CCDC40, CCDC50, CCDC77, CCDC80, CCDC82, CCNE1, CCNG1, CCNG2, CCSER1, CCSER2, CD151, CD9, CDC37L1, CDK4, CDKL5, CDKN1A, CELF5, CENATAC, CEP128, CEP76, CERS2, CERS5, CERT1, CHEK2, CHGB, CLU, CMTM1, CNKSR2, CNTFR, CNTNAP2, CNTRL, COLGALT1, COPZ2, CPD, CPLX2, CPNE4, CPSF1, CPVL, CRABP2, CRYZL1, CSF1, CSNK2A2, CSTF3, CTNNA2, CXorf38, CYB561A3, CYB5R3, DAAM1, DAB2IP, DCAF12, DCN, DDHD1, DDIAS, DDIT4, DDX39A, DDX55, DENND5B, DEPDC1B, DHDDS, DHX32, DHX40, DIPK1B, DIXDC1, DNAJB5, DOCK9, DRC4, DUS1L, E2F1, EDEM2, EDIL3, EFNA2, EFNB2, ELMOD1, ELN, EME1, ENO3, EPDR1, EPHA6, EPHB2, EPHB4, EPHX1, ERAP1, ERI2, ETNK1, F11R, FAM181B, FAM184A, FAM222A, FAM32A, FANCG, FBLIM1, FBXL2, FBXO4, FERMT1, FGD1, FGD6, FGF1, FGFRL1, FJX1, FKBP1A, FLOT2, FLT1, FMR1, FOSL2, FOXK2, FOXP4, FREM1, FUZ, FYRD1, GALNT11, GALNT14, GBF1, GCOM1, GDF11, GFRA2, GPC2, GPR137B, GPR22, GPR39, GPRC5B, GRK5, GRM7, GSTM2, H1-3, H2AC8, H2BC18, H4C8, HGF, HMGXB4, HPCAL1, HS6ST3, HSD3B7, HSPA12A, HSPA13, HSPA14, ICA1, IGF2, IGSF1, IGSF9, IL17RC, INPP5A, INPP5F, INSRR, IPO13, IRF6, ISYNA1, ITGA2, ITGAV, ITGB8, JMJD8, JPT1, KAT8, KCNA3, KCNH2, KCNMB4, KIF24, KIF5A, KIT, KLF7, KLHL13, KPNB1, L3MBTL3, LACTB2, LAMB2, LHX8, LINGO2, LMNA, LMO7, LRP5, LRR1, LRRC7, LRTOMT, LTBP2, LTK, LYPD1, MAGEC1, MAOB, MAP6, MAP7D2, MAPK12, MAPKAPK3, MARVELD1, MBNL3, MBTD1, MCAM, MECP2, MEF2A, METTL22, MFHAS1, MGRN1, MICU1, MIMS1, MINDY4, MLLT3, MMP15, MPI, MRPL12, MSRB2, MTSS1, MTUS1, MVP, MXI1, MYH10, MYO10, MYO1E, MYORG, NCAPD3, NCDN, NFASC, NFATC2IP, NFIB, NHSL3, NICN1, NID2, NIPAL3, NLGN2, NMT2, NOS1, NOTCH3, NPY, NR0B2, NRBP2, NRTN, NSF, NTS, NUBP1, NUP62, OAS1, OAT, OBI1, ORMDL3, OSBPL7, P2RX6, P3H4, P4HA2, PAK2, PALLD, PALMD, PANX1, PARL, PATJ, PCDHB14, PCDHB6, PCDHB9, PCDHGC5, PCGF2, PDE11A, PDGFRL, PDLIM2, PDLIM5, PEX6, PFKFB2, PGF, PHACTR2, PHF12, PHLPP1, PHYH, PIANP, PIAS3, PIR, PITPNC1, PKN3, PLAUR, PLCG1, PLK1, PLPP5, PLPPR2, PLPPR3, PLXNA4, PMP22, PMPCA, PMVK, PNKP, POLD1, POLDIP2, POLQ, POLR1D, POLR3F, POMK, PPARA, PPIC, PPP1R11, PPP1R16B, PPP1R26, PPP1R3C, PPP2R1B, PRAME, PREX1, PRIM1, PRKAR1A, PROS1, PRR11, PSD3, PTGER3, PTGFR, PTOV1, PTPDC1, PTPN18, PTTG1, QPRT, QSOX2, RACGAP1, RAD51B, RASGRP1, RASSF2, RBBP7, RBM38, RBPMS2, RCOR2, RD3, RECK, REEP2, REEP3, RELN, RERG, RGS9, RHNO1, RIMS1, RNASEH2A, RNF11, ROBO1, RPH3A, RPN1, RPRD1A, RPRD1B, RRAGD, RSRC2, RSU1, RUMY4, S1PR3, SAMD10, SAMD14, SCFD2, SEC61A1, SEC61A2, SEMA4F, SEMA6C, SENP1, SENP3, SERPINF1, SESN3, SH2B1, SH3BP5, SHB, SIK2, SIPA1, SIPA1L1, SIX4, SLC12A4, SLC12A6, SLC17A5, SLC25A10, SLC27A6, SLC2A1, SLC33A2, SLC35D4, SLC35G1, SLC36A1, SLC44A3, SLC7A5, SLC8A3, SLC9A6, SLC9B2, SLIT1, SMC3, SMCHD1, SMPD3, SNAI1, SNX3, SPAG6, SPARC, SPECC1, SPSB3, SRR, ST6GALNAC6, STAC2, STK10, STK35, STT3A, STX6, SULF2, SYVN1, TAF4, TAP2, TBL3, TCFL5, TCTA, TEAD3, TEDC2, TEN1, TET1, TFPI, TFPI2, TGIF2, THSD4, TLE1, TMC6, TMED3, TMEFF1, TMEFF2, TMEM100, TMEM120B, TMEM150A, TMEM17, TMEM80, TMOD2, TNFRSF21, TNRC6A, TOP2A, TP53I3, TRIB2, TRIM16, TRIM50, TRIM9, TRMT2B, TSC22D1, TSPAN2, TTC39A, UBAC2, UCP2, UEVLD, URI1, USP12, USP2, USP25, USP28, VANGL1, VCAN, VIP, WDR24, WEE1, WNK1, XKR5, YBX2, YWHAH, ZBTB10, ZC4H2, ZCCHC24, ZDHHC17, ZFHX3, ZHX1, ZMIZ2, ZNF26, ZNF395, ZNF429, ZNF439, ZNF511, ZNF606, ZNF804A, ZNF827, ZSCAN2

Column: sby183_suppl_supplementary_data_set_1.xls-gene-level_AS_ANOVA_448-Gene_Symbol
Caption: genes (n = 546) and differentially spliced genes (n = 972) in ZNF804A-depleted cells (**extended data set 1**)  Click here for additional data file
Genes (443): ABCC3, ABCC5, ABCC9, ABR, ADAM28, ADAMTS1, ADAMTS17, ADCY1, ADGRG2, ADPRHL1, AGAP1, AIF1L, AMOTL1, ANKDD1A, ANKRD10, ANKRD12, ANKRD35, ANKRD46, ANO3, ANPEP, AP1S3, APBB2, APPL2, AR, ARHGAP28, ARHGAP35, ARHGAP36, ARHGAP6, ARHGEF39, ASAP1, ASF1B, ASPH, ASTN1, ATM, ATOSB, ATP1A2, ATP2A3, ATP2B3, AXL, B4GALNT4, BAIAP2L1, BAZ1A, BCAN, BCL11A, BDNF, BID, BRINP2, BRSK2, C1QTNF6, C5, CA12, CACHD1, CACNA1G, CACNA1I, CACUL1, CADPS, CALML4, CAPRIN2, CASP4, CATSPERG, CCDC50, CCDC68, CCDC7, CCDC80, CCNG1, CCNG2, CCSER2, CD44, CDC25B, CDH2, CDK6, CDKN1A, CDKN1C, CDKN2A, CELF5, CFH, CHAF1A, CHEK2, CHM, CHN1, CIT, CLMN, CLU, CNKSR2, CNTNAP1, CNTNAP2, COL16A1, COL22A1, COL25A1, COL27A1, COL4A1, COL4A2, COPZ2, COQ6, CORIN, CORO6, CPNE7, CRABP2, CRAMP1, CSE1L, CSNK1E, CSNK2A2, CTNNA2, CTSO, CUL4B, CYB5R2, DAB2IP, DCN, DDB1, DENND5B, DEPDC5, DHX32, DHX33, DIXDC1, DKK2, DNMT1, DNMT3B, DOCK9, DPYSL4, DRAXIN, EDEM2, EDIL3, EEF1A2, ELN, EP400, EPHB2, EPHB4, ERI2, ESPL1, F11R, FAM184A, FAM222B, FAM3B, FANCD2, FANCG, FAT1, FBP1, FBXL2, FBXW7, FGFR4, FGFRL1, FJX1, FLNC, FLT1, FMNL1, FOXC1, FOXN3, FOXP4, FREM1, FSTL4, FUT8, GABRR2, GAD1, GAPDHS, GAS6, GBP7, GDAP1L1, GFPT2, GLMP, GMIP, GNAS, GNPTAB, GPR162, GRID1, GYG2, H2AC6, H4C8, HECTD2, HIP1, HROB, IARS1, IFT80, IGF1R, IGF2, IGSF1, IGSF9, IL17RD, INPP5A, IQCH, ISYNA1, ITGA5, JPH3, KCNIP2, KCNMA1, KCTD12, KDM2B, KDM4B, KIF13B, KIF21A, KIF22, KIF24, KLHL26, KNDC1, KNTC1, KPNB1, KRAS, LAMA1, LAMB2, LCN8, LDHD, LGR4, LHX8, LIG1, LMO7, LPAR1, LRP1, LRRC7, LYPD1, MAMLD1, MAOB, MAP2K5, MAP4, MAPK8IP3, MARVELD1, MAST1, MATN2, MBP, MDFI, MDGA1, MED25, MEGF10, METTL26, MFSD11, MGAT5B, MLXIP, MMP15, MN1, MPPED2, MRI1, MRPS25, MTAP, MTCL2, MTRFR, MTSS1, MTUS1, MVD, MXI1, MYL6B, MYLK3, MYO10, NANOS1, NAV2, NDST3, NFYA, NID2, NIN, NIPAL3, NOS1, NOTCH3, NPEPPS, NPY, NR1D2, NRBP2, NT5C, OAS1, OLFM2, OPN3, ORMDL3, OSBPL7, P4HA2, PACSIN3, PALLD, PALM2AKAP2, PALMD, PBXIP1, PCBP4, PCDHB9, PCDHGC5, PCNX2, PDE11A, PDE4B, PDGFRA, PDK1, PER1, PHC2, PHF14, PKD2, PKM, PKN3, PLAA, PLAUR, PLD5, PLEKHB2, PLEKHG5, PLPPR3, PLXNA4, PLXND1, POC1B, POLD1, POLQ, PPARA, PPEF1, PPFIBP1, PPP1R16B, PPP1R26, PPP2R1A, PPP2R1B, PPP4R4, PREX1, PRKDC, PRMT2IP, PROS1, PRPF40B, PRR11, PRX, PSD3, PSEN2, PSMA1, PTGFR, PTPRE, PTPRR, RAB3IP, RABL6, RAI14, RASGRP1, RASSF2, RBBP7, RBPMS, RCOR2, RECK, RELL1, RELN, RELT, RGMB, RGS9, RNF40, ROBO1, RRM1, RTF1, RTN4, RTTN, RYR1, S1PR3, SAMD14, SEC14L1, SEC61A2, SEL1L3, SEMA3F, SEMA6C, SENP3, SERPINF1, SESN3, SF1, SFXN2, SH3BP1, SH3BP5, SHCBP1, SIAE, SIGLEC1, SIK2, SIN3A, SIPA1, SIPA1L1, SIX4, SKIDA1, SLC25A39, SLC27A6, SLC6A4, SLC8A3, SLC9A6, SLIT1, SLITRK3, SMC4, SMC5, SMPD3, SNAPC3, SNX32, SORBS2, SOX11, SOX5, SPARC, SPON1, SRD5A1, SRPK2, SRRM4, STAG2, STAT3, STAU2, STEAP2, SULF2, SYNE1, SYNE2, SYNPO, TACC1, TACC2, TAF5L, TAMALIN, TBX3, TCEA2, TCF12, TCF3, TCF7L1, TFPI, TFPI2, TGIF1, TGM3, THRB, THSD4, THUMPD3, TJP2, TKT, TMEFF1, TMEFF2, TMEM132A, TMEM255A, TNFRSF8, TNFRSF9, TNRC6A, TNS3, TONSL, TOP2A, TPP2, TPX2, TRAF2, TRIL, TRIM9, TTC39B, TTYH2, TXNDC5, UBOX5, UNC119, USP2, USP25, USP28, USP32, USP7, VASH2, VIP, VTN, VWF, WDR62, WEE1, WNK1, WNK2, WRAP53, WSB1, ZFHX3, ZHX1, ZMYM2, ZNF395, ZNF606, ZNF804A, ZZEF1

Column: sby183_suppl_supplementary_data_set_1.xls-exon-level_AS_ANOVA_566-Gene_Symbol
Caption: genes (n = 546) and differentially spliced genes (n = 972) in ZNF804A-depleted cells (**extended data set 1**)  Click here for additional data file
Genes (551): ABCA1, ABCA12, ABCB10, ABCC2, ABCC5, ABCD3, ABCG4, ABHD18, ABHD2, ABI2, ABI3BP, ABR, ACSL3, ADAMTS10, ADAMTSL4, ADCY6, ADCY7, ADD1, ADGRD1, ADGRL1, AFAP1, AFAP1L1, AGAP2, AGAP3, AKAP9, ALAS1, ALDOA, ALG13, ALKBH8, ALPK3, ANKDD1A, ANKFY1, ANKK1, ANKRD10, ANKS3, ANKS6, ANXA10, AOX1, APC2, AR, ARF4, ARHGAP1, ARIH1, ARL8B, ASAH1, ASB16, ASH1L, ATP10B, ATP11C, ATRN, ATXN3, AUTS2, B3GNT9, BANK1, BAZ1B, BAZ2B, BCAS3, BCL2L12, BEST3, BGN, BNIPL, BPIFB6, BRD2, BRF1, BRK1, C11orf58, C1orf35, CAAP1, CACNA1C, CACNA1E, CACNB4, CAMKK2, CARD11, CARD14, CARF, CARS2, CASP8AP2, CBLN4, CCDC169, CCDC3, CCDC68, CCDC8, CCDC88B, CCDC91, CCNB3, CD46, CD47, CDAN1, CDC123, CDK17, CDKN2D, CELSR2, CEP41, CERS6, CFH, CHCHD5, CHD9, CHIC2, CHST11, CLEC12B, CLEC17A, CLEC4D, CLIP1, CLPTM1L, CLTB, CMTM4, CNBP, CNIH3, CNNM1, CNNM2, CNNM3, CNOT4, CNTN6, COL11A2, COL16A1, COL20A1, COL27A1, COL4A4, COQ8A, CPS1, CREB3, CRHBP, CRYZ, CSMD1, CSPP1, CSTF2T, CTBP2, CTNNB1, CUX1, CYFIP2, CYP2E1, CYTH1, DAAM2, DAG1, DAPK3, DCAF11, DCTN1, DCTN5, DDX1, DDX23, DECR2, DENND1B, DHX16, DIP2C, DKK3, DLG1, DMP1, DNAH5, DNAJC10, DNASE1L1, DNHD1, DNMBP, DOCK4, DUSP19, DYNC2LI1, EED, ELAVL4, EMC3, ENAH, ENKD1, EOLA1, EPHB6, EPRS1, ERBB3, ERP27, ESRP1, EXOC3L2, EXOC6, FAHD1, FAM149B1, FAM50A, FAM53B, FAR2, FARP2, FBXO36, FCGR3A, FDPS, FGFR1, FGFR4, FMNL2, FNTA, FOXK2, FRMD3, FSIP2, FUT8, FZD2, FZD4, G3BP2, GABBR1, GAD1, GALM, GALR3, GAS2L3, GATA4, GBE1, GCNT4, GDAP1L1, GFM1, GIGYF2, GLB1L3, GLS, GNAI3, GNAL, GNPAT, GNPTAB, GOSR1, GPR153, GPR162, GPS1, GTF2H4, GUCA1A, GUSB, H3C6, HFM1, HIPK3, HKDC1, HMGA1, HNRNPK, HOXB7, HPS1, HSD11B2, HSD17B11, HSD17B4, HYOU1, IFT140, IGDCC3, IGF2R, IL6ST, INO80D, IPO9, JUND, KCNG2, KCNH5, KCNIP2, KCTD2, KDELR1, KDELR3, KDM4C, KIF13B, KIF24, KIF7, KIF9, KIRREL1, KLHDC10, KRABD3, KRABD4, LAMA1, LANCL3, LCN8, LEMD3, LHX4, LMBR1, LNPEP, LPIN1, LRIF1, LRP2, LRRC23, LRRFIP1, LTBP3, LTBP4, LUC7L, LYPD5, LYRM4, MAMLD1, MAN1A2, MAP2, MAP2K1, MAP2K5, MAP3K8, MAPDA, MAST2, MAT2A, MBLAC2, MBTPS2, MEF2B, MEGF8, METTL18, MFAP2, MFAP3, MICALL1, MICU2, MISP, MLPH, MLST8, MLX, MPIG6B, MPRIP, MRPS25, MTARC1, MTCH2, MTHFS, MTMR11, MTOR, MVD, MYADM, MYH9, MYLK, MYO1B, MYO9B, MYRF, MZF1, NAALAD2, NAALADL2, NAT9, NDRG3, NDUFS1, NEB, NKTR, NMT1, NPR3, NR4A1, NRCAM, NRROS, NRSN2, NSD2, NSG1, NSUN4, NSUN7, NT5C2, NUDT3, OCRL, OGFOD2, OGT, OR51I2, OR52K1, OSBP, OSCP1, OTOF, P3H1, P4HA2, P4HTM, PAOX, PAQR5, PARD6B, PCDH20, PCGF5, PCMTD2, PCSK4, PDCD4, PDHB, PDHX, PDIA6, PDS5A, PEF1, PIEZO2, PIGP, PIK3CG, PIK3R1, PKHD1, PKLR, PLA2G4A, PLA2G4F, PLD2, PLEKHB2, PLXNB1, PLXND1, PMEPA1, PMFBP1, POC5, POLG, POLM, POLR2B, POLR2L, POU2F1, PPFIBP2, PPIP5K2, PPM1B, PPP2R1A, PPP2R3A, PPP4R4, PREB, PRICKLE2, PRICKLE3, PRKCA, PRMT2IP, PRMT5, PRMT7, PROM2, PROSER2, PRRG1, PRRX2, PRSS22, PSPH, PTCD3, PTDSS1, PTPRD, PTPRG, PTPRR, PWP1, QKI, QTMAN, QTRT2, R3HDM4, RAB1A, RAB22A, RAB3GAP2, RAB7A, RAPH1, RASSF1, RBCK1, RBPJL, RECQL5, REEP3, RETN, RFLNA, RNF146, RNF38, ROBO3, RPL27A, RPUSD4, RRM2, RTEL1, RTL10, RTN4, RUFY2, RXRB, SAPCD2, SCAMP2, SCAMP4, SCCPDH, SCLY, SCN4B, SDHA, SDHB, SELENOI, SEMA6B, SEMA6D, SERPIND1, SERPINH1, SESN1, SETD2, SEZ6L, SFT2D1, SGCB, SGPP2, SGSM3, SH2D2A, SIGLEC1, SIK1, SLC12A3, SLC12A7, SLC16A3, SLC1A5, SLC25A14, SLC25A23, SLC25A46, SLC30A6, SLC35E1, SLC35F3, SLC38A10, SLC38A12, SLC38A4, SLC4A8, SLC6A15, SLC9A9, SMG7, SMOX, SMURF1, SNIP1, SNRK, SOD1, SORBS2, SORL1, SPAG16, SPHK1, SPHK2, SRGAP3, SRPK3, SSR3, ST7, ST7L, STK25, STMN1, STXBP1, SUN2, SUPT6H, SVIL, SYT4, TAF1C, TAF5L, TAF9, TCAIM, TCEA3, TCERG1, TCHP, TEX2, TFB2M, TIMM44, TIMP3, TJP1, TKT, TLK1, TLR2, TMC4, TMED2, TMED4, TMEM121, TMEM45B, TMPRSS6, TNRC6B, TOM1L2, TOR3A, TREH, TRIM29, TRMT1L, TRNAU1AP, TRPM8, TRPV3, TSC2, TTC39B, TUBB4B, TUBG1, TYRO3, UBE2D3, UBE4B, UBP1, UBR3, UBR4, UBR5, UNC119, USF1, USP24, USP34, USP38, USP48, UTP14A, UTP25, VNN2, VPS39, WDR90, WNK1, WNT5B, WSB1, XRN1, YIF1B, ZDHHC16, ZFP37, ZFR, ZFYVE26, ZMYND10, ZNF160, ZNF214, ZNF333, ZNF394, ZNF623, ZNF639, ZNF672, ZNF718, ZRSR2, ZSCAN30, ZZZ3

Column: sby183_suppl_supplementary_material.doc-0-Gene
Caption: using the ToppGene suite.29 Detailed molecular biology methods can be found in the accompanying **supplementary material**  Click here for additional data file
Genes (10): ACTB, CCL2, EFNB2, EGR1, ENAH, FSTL4, NPY, PDK1, SPARC, TMEFF2

Column: sby183_suppl_supplementary_material.doc-1-Unnamed_0
Caption: using the ToppGene suite.29 Detailed molecular biology methods can be found in the accompanying **supplementary material**  Click here for additional data file
Genes (8): CCL2, EFNB2, EGR1, FSTL4, NPY, PDK1, SPARC, TMEFF2
